Gene lists read by software from the paper's tables and supplementary files (Rummagene). Names were converted to human gene symbols, whatever the organism studied; row order is not kept.

Genes (6): ATR RELA NFKB2 ATM APOBEC3B NFKB1
Column: EMS114702-supplement-1.docx-1-Supplementary_Table_2_siRNA_Dharmacon_UK
Caption: and were regularly genotyped. Details of drugs used in this study are provided in **Supplementary table 1**

Genes (11): APOBEC3B APOBEC3A APOBEC3F GAPDH CXCL1 CXCL8 APOBEC3G APOBEC3D APOBEC3C APOBEC3H ICAM1
Column: EMS114702-supplement-1.docx-3-Supplementary_Table_4_Taqman_Gene_Expression_Assays_ABI_Thermofisher_UK
Caption: and were regularly genotyped. Details of drugs used in this study are provided in **Supplementary table 1**

Paper: PMC7116738
